Paper: PMC2815551
Gene lists read by software from the paper's tables and supplementary files (Rummagene). Names were converted to human gene symbols, whatever the organism studied; row order is not kept.

Column: bcr2457.nxml--Gene_Name
Caption: promoter hypermethylation we have previously documented in vHMEC [16], we observed methylation of the CCND**2**  Methylation-specific PCR analysis of genes methylated in the human mammary epithelial cell progression model and in mammary cell linesp16 INK4AHOXA9CCND2RASSF1ASFRP1*p57MGMTTHBS1
Genes (6): CCND2 HOXA9 MGMT RASSF1 SFRP1 THBS1

Column: bcr2457.nxml--Unnamed_0
Genes (5): CCND2 HOXA9 MGMT RASSF1 THBS1
